Gene lists read by software from the paper's tables and supplementary files (Rummagene). Names were converted to human gene symbols, whatever the organism studied; row order is not kept.

Genes (6): BAG6, CLIC1, C6orf47, MSH5, GPANK1, PRB3
Column: v1.xml-Table_1-Component; v1.xml-Table_3-Study_1

Paper: PMC4125541
